Gene lists read by software from the paper's tables and supplementary files (Rummagene). Names were converted to human gene symbols, whatever the organism studied; row order is not kept.

Genes (17): PPP1R17, APOC4, BRD3OS, CGRRF1, PMM2, HRH1, SH3BP5, CCR3, KCNV1, TIMCC, ADARB2, RAX, ZNF181, ATXN10, APOC2, LRTM2, OTOA
Column: JCLA-37-e24821.nxml--Target_ID
Caption: on basis of known functional genes with DAVID bioinformatics database. As displayed in Table **3**  Top 10 hypermethylated and hypomethylated genes in the whole‐blood genome in CRcg09555818PMM2SH3BP5LINC00094APOC2HRH1FAM136AZNF181OTOACGRRF1cg26828689APOC4ATXN10LRTM2KCNV1CCR3RAXTOP1P2C7orf16ADARB2

Paper: PMC9833987
